Paper: PMC12071752
Gene lists read by software from the paper's tables and supplementary files (Rummagene). Names were converted to human gene symbols, whatever the organism studied; row order is not kept.

Column: ijms-26-04137.nxml-Table_4-Antibody
Genes (6): ARID1A MLH1 MSH2 MSH6 PAX8 PMS2
